Paper: PMC1145182
Source: Rummagene, which extracts columns of genes from supplementary tables. Genes are given as human symbols even where the study used another organism, and not in the table's order.

Column: 1471-2164-6-69.nxml--Gene_Name
Caption: differently regulated in humans except for low affinity Na-dependent glucose transporter Slc5a2 (cf. Table **4**)  Comparison of the relative expression levels of transporters in mice and humans. Only genes with at least one four-fold difference in pair-wise comparisons are shownAQP5SLC19A3SLC26A6SLC28A3SLC2A2SLC34A2SLC37A4SLC6A4SLC7A7SLC7A8SLC7A9AQP4AQP8PKD2SLC26A2bSLC10A2SLC2A1SLC6A14SLC35A1SLC40A1SLC5A1c
Genes (21): AQP4 AQP5 AQP8 PKD2 SLC10A2 SLC19A3 SLC26A2 SLC26A6 SLC28A3 SLC2A1 SLC2A2 SLC34A2 SLC35A1 SLC37A4 SLC40A1 SLC5A1 SLC6A14 SLC6A4 SLC7A7 SLC7A8 SLC7A9
